Paper: PMC11563688 (part 11 of 11)
Gene lists read by software from the paper's tables and supplementary files (Rummagene). Names were converted to human gene symbols, whatever the organism studied; row order is not kept.

Column: jci-134-173448-s019.xlsx-Sheet1-2000-2022_QIAGEN_All_rights_reserved
Genes (1152): ABCB4 ABL2 ABLIM1 ABLIM2 ABLIM3 ACAT2 ACE ACE2 ACER3 ACOX1 ACSL1 ACTG1 ACTN4 ACVR1 ACVR1B ACVR1C ACVRL1 ADAM10 ADAM12 ADAMTS12 ADAMTS5 ADCY1 ADCYAP1 ADGRE2 ADM ADORA2A ADRA1A ADRA1B ADRA1D AEBP1 AFM AFP AGER AGRP AGT AGTR1 AHCY AHR AIP AK1 AKT1 ALB ALCAM ALDH1A2 ALOX12 ALOX15 ALYREF AMBRA1 AMH AMOT AMOTL1 AMOTL2 ANGPT2 ANK2 ANKS1A ANPEP ANTXR1 ANTXR2 ANXA1 ANXA7 AOC3 APC APEX1 APLN APOA1 APOA4 APOC3 APOE APOM APP AR ARHGAP31 ARHGAP5 ARHGDIG ARHGEF11 ARHGEF17 ARHGEF28 ARID1A ARID5B ARNT ARNT2 ARRB1 ARRB2 ATF2 ATF3 ATF4 ATF6 ATG4B ATG5 ATG7 ATM ATN1 ATP2B2 ATP6AP2 ATP7A AVP BACH1 BAG1 BAHCC1 BARX2 BATF2 BCL2L1 BCL6 BDKRB1 BDKRB2 BDNF BHLHA15 BHLHE40 BIRC5 BMAL2 BMP10 BMP2 BMP4 BMP6 BMP7 BMPER BMPR2 BMX BNIP3 BNIP3L BOK BRAP BRCA1 BRD2 BRD7 BSG BTBD7 BTNL2 C3 C5 CA9 CAB39L CALCA CAMK4 CAMSAP2 CASR CAT CAV1 CAV2 CBL CCL1 CCL18 CCL2 CCL5 CCN1 CCN2 CCN3 CCN5 CCND1 CCR1 CCR2 CD209 CD24 CD247 CD28 CD38 CD40 CD40LG CD44 CDH1 CDK19 CDK5R1 CDKN2A CDON CDX2 CEBPA CEBPB CELA1 CFTR CGA CHI3L1 CHRM1 CHRM3 CHUK CIDEC CIP2A CITED2 CKAP4 CLDN7 CLDN9 CLEC11A CLOCK CLU CNR1 CNR2 CNTF COL18A1 COL1A2 COL4A3 COL5A1 COL9A1 COLQ COMMD3 CPEB1 CPEB2 CPT1B CR1L CREB1 CREBBP CREM CRH CRTAP CRY1 CRY2 CSF1 CSF2 CSF2RA CSF2RB CSF3 CSK CSRP3 CST5 CTBP1 CTF1 CTNNB1 CTSA CTSD CTSG CTSS CUL3 CUL4B CUX2 CX3CL1 CX3CR1 CXCL10 CXCL12 CXCR4 CYB561A3 CYBA CYP4A11 DAB2IP DACH1 DAG1 DCN DDIT3 DDR1 DDX17 DDX3X DDX5 DEF6 DES DHCR24 DICER1 DIO3 DKK3 DLL1 DNAJA4 DNAJB6 DNMT3A DOT1L DPYSL3 DRD1 DRD2 DRP2 DSG2 DSPP DUSP1 DYNLRB1 DYRK1A DYSF E2F1 E2F3 ECE1 EDN1 EDNRA EFEMP1 EFEMP2 EFNA1 EGF EGFR EGLN1 EGR1 EGR3 EHD2 EHMT1 EHMT2 EIF2AK3 EIF2B2 EIF2B5 EIF3M ELAVL1 ELK1 ELK3 ELMO1 ELN ELP1 ENG ENTPD2 EP300 EPAS1 EPGN EPHA2 EPHB1 EPO ERBB2 ERBB3 ERBB4 ERG ERN1 ERP29 ESR1 ESR2 ESRRA ETF1 ETS1 ETS2 ETV2 ETV4 ETV5 EZH2 F10 F2 F2R F2RL1 F2RL3 F3 F7 FA2H FAM3B FAS FBLN5 FBN1 FBXO25 FERMT2 FEV FFAR3 FGF1 FGF10 FGF14 FGF19 FGF2 FGF21 FGF5 FGF7 FGF8 FGFR1 FGFR3 FGFR4 FHIT FHL2 FITM2 FKBP10 FLCN FLI1 FLVCR1 FN1 FOLR1 FOS FOSB FOSL1 FOXA1 FOXC1 FOXG1 FOXL1 FOXL2 FOXM1 FOXO1 FOXO3 FOXO4 FOXP3 FSHB FSHR FUS FZD4 FZD8 GAB2 GABRG2 GAD1 GADD45B GAPDH GAS2L3 GAST GATA2 GATA4 GATA6 GCG GCLC GCLM GDF10 GDF11 GDF2 GDNF GEMIN7 GFPT1 GH1 GIP GLI1 GLI2 GLI3 GLIS2 GLP1R GLS GLUL GNA12 GNA15 GNAQ GNAS GNB1 GNB2 GNRH1 GNRH2 GPER1 GPHA2 GPHB5 GPI GRAP GRIN1 GRM5 GRN GSC GSDMB GSK3A GSK3B GSN GSTO1 GTF2I H1-2 H1-6 H2AX HAND1 HAND2 HDAC1 HDAC10 HDAC4 HDAC6 HDAC8 HDC HDGF HEMK2 HES1 HEY1 HGF HHEX HIC1 HIF1A HIF3A HIRA HLTF HMGA1 HMGCR HMOX1 HNF1B HNF4A HNRNPAB HNRNPD HNRNPH1 HNRNPH3 HNRNPU HOXA10 HOXA4 HOXA7 HOXA9 HOXD10 HOXD3 HRAS HSD11B2 HSF1 HSPB8 HTATIP2 HTR7 HTT IBSP ID1 ID2 ID3 IDH1 IDH2 IFNAR1 IFNB1 IFNG IFRD1 IGF1 IGF1R IGF2 IGF2R IGFBP2 IKBKB IKBKG IKZF1 IL10 IL10RA IL11 IL11RA IL13 IL15 IL16 IL17A IL1A IL1B IL1R1 IL1RN IL2 IL3 IL33 IL4 IL5 IL6 IL9 ING1 ING2 INHA INHBA INHBE INS INSR IPMK IRF1 IRF2 IRF2BP1 IRF4 ISLR ITCH ITGA1 ITGA11 ITGA3 ITGA5 ITGAV ITGB1 ITGB3 ITGB6 ITGB8 ITIH1 ITK ITPR2 JAG1 JAK1 JAK2 JUN JUNB KAT2A KCNIP3 KCNN4 KCTD10 KDM1A KDM3A KDM3B KDM4B KEAP1 KIFAP3 KIFC1 KISS1 KITLG KL KLF10 KLF11 KLF15 KLF17 KLF2 KLF3 KLF4 KLF5 KLF6 KLHL3 KLK1 KMT5B KNG1 KRAS KRIT1 LAMA2 LAMA4 LAMP2 LAMTOR5 LARP1 LCK LCN2 LDB1 LDLR LEF1 LEP LEPR LGALS1 LIF LILRB1 LIN28A LIN28B LIPE LLGL2 LMNA LMO2 LMX1B LOX LOXL1 LRP1B LRP6 LRP8 LY6E LY6K MACROH2A1 MAFB MAOA MAP2K1 MAP2K4 MAP2K7 MAP3K1 MAP3K12 MAP3K3 MAP3K4 MAP3K5 MAP3K7 MAP3K8 MAPK1 MAPK11 MAPK14 MAPK3 MAPK7 MAPK8 MAPK8IP2 MAPK9 MAPT MARK4 MASTL MAVS MAX MBD2 MBNL1 MBNL2 MBNL3 MCAM MDC1 MDK MECOM MECP2 MED16 MED4 MEF2A MEF2C MEF2D MESP1 MESP2 MET METTL5 MFAP2 MFAP4 MFN1 MIA MICU1 MIF MKNK1 MLLT3 MLXIP MLXIPL MMP1 MMP12 MMP2 MMP7 MMP8 MMP9 MNT MPL MRTFA MRTFB MSI2 MST1 MSTN MTA1 MTA3 MTDH MTOR MXD1 MYB MYBL2 MYC MYCBP2 MYCL MYCN MYD88 MYF6 MYH10 MYL2 MYO1B MYO1C MYOCD MYOD1 MYRF MYZAP MZF1 NAB2 NANOG NBEAL2 NCF1 NCOA1 NCOA3 NCR2 NDUFS1 NDUFS4 NEDD9 NEK7 NELFB NET1 NEUROG1 NFASC NFAT5 NFATC2 NFATC3 NFE2L2 NFIX NFKB1 NFKBIA NFU1 NFYA NFYB NGF NGFR NKX2-1 NKX2-3 NKX3-1 NMB NONO NOS3 NOSTRIN NOTCH1 NOTCH3 NOTCH4 NOX4 NPAS3 NPC2 NPHS2 NPM1 NPPB NPR1 NPS NPVF NR1H2 NR1H3 NR1H4 NR3C1 NR3C2 NR4A1 NR5A2 NRAS NREP NRF1 NRG1 NRG2 NRP1 NRXN1 NSD2 NSUN6 NTF4 NTN4 NTRK1 NTRK2 NUP107 NUPR1 OCLN OGA OLR1 OMG OPRL1 OSBPL8 OSM OSMR OVOL1 P2RY1 PACS1 PAF1 PAK2 PAK4 PARP1 PAX3 PAX5 PAX7 PBX2 PCBP2 PCYT1A PDE6B PDGFB PDGFC PDIA4 PDPK1 PECAM1 PELP1 PER1 PER2 PFKFB3 PGF PGK1 PGR PHF2 PHF6 PHLPP2 PIK3CA PIK3CG PIK3R1 PITHD1 PITX2 PJA1 PKD1 PKM PKP2 PLAG1 PLAT PLCG1 PLEKHM1 PLG PLPP3 PMP22 POLG POLR2A POLR3G POU2F1 POU4F3 POU5F1 PPARA PPARD PPARG PPARGC1A PPBP PPP1CA PPP1R14B PPP1R3A PPP2R5E PPP3CA PPP5C PPY PRCC PRDM16 PRDX1 PREB PRKAA1 PRKAG3 PRKCA PRKCB PRKCD PRKCE PRKG1 PRL PRMT3 PROC PROCR PROK1 PROX1 PRR13 PSEN1 PSEN2 PSG1 PSMB11 PSME3 PTEN PTGER1 PTGER4 PTGES PTGFR PTGS2 PTH PTHLH PTK2 PTP4A1 PTPN3 PTPN9 PTPRB PTPRE PTPRG PTPRJ PXDN RAB5B RAC1 RAC2 RAD21 RAF1 RALBP1 RAMP3 RANBP10 RANBP2 RANBP3L RAPGEF3 RARA RARG RASSF1 RASSF8 RB1 RBBP7 RBM17 RBM20 RBM39 RBM5 RBPJ RC3H1 RCAN1 RCE1 RELA REN RET RETN RETNLB RFX7 RGS18 RGS2 RHOA RHOJ RIC8A RICTOR RIMS1 RLIM RLN2 RNASEH2A RNASEH2B RND2 RND3 RNF11 RNF111 ROCK1 ROR1 RPS15 RPS6KA4 RPS6KA5 RPSA RRP1B RTN4 RUNX1 RUNX2 RUNX3 RXRA RXRB S100A14 S100A4 S100A8 S100A9 S100P S1PR3 SAFB SAMSN1 SART1 SAT1 SATB1 SAV1 SCARB1 SCD SCN7A SCUBE3 SCX SDCBP SDHB SELENOP SEMA7A SERPINE1 SERPINF1 SETD2 SFN SFTPA1 SH3KBP1 SHC1 SHH SIM1 SIN3A SIN3B SIRT1 SIRT6 SIX1 SKP2 SLC13A1 SLC15A4 SLC16A2 SLC1A2 SLC2A1 SLC2A3 SLC30A7 SMAD2 SMAD3 SMAD4 SMAD5 SMAD6 SMAD7 SMARCA4 SMARCB1 SMC3 SMURF2 SNAI1 SNAP23 SNCA SNRPB SNTB1 SOAT1 SOD1 SOD3 SOX10 SOX18 SOX2 SOX3 SOX4 SOX7 SOX9 SP1 SP110 SP2 SP3 SPARC SPDEF SPHK1 SPIB SPINT2 SPOCK1 SPTLC2 SQSTM1 SRC SREBF1 SRF SRSF1 STAMBPL1 STARD3 STAT1 STAT3 STAT4 STAT5B STAT6 STEAP3 STIM1 STK11 STK3 STOX1 STX12 SULF2 SUMO2 SUMO3 SUZ12 SYK SYMPK SYNJ2BP SYVN1 TAB1 TAC1 TAF1C TAF4 TAF4B TAX1BP3 TBP TBX5 TCF20 TCF3 TCF4 TCF7L2 TEAD1 TEAD2 TEAD3 TEAD4 TEC TERT TFAP2A TFAP2B TFAP2C TFAP4 TFPI2 TFRC TGFA TGFB1 TGFB1I1 TGFB2 TGFB3 TGFBR1 TGFBR2 TGFBR3 TGM2 TH THBD THBS1 THBS2 THRB THY1 TIA1 TIMP1 TIMP3 TLE1 TLE3 TLR3 TLR4 TMEM184A TNF TNFAIP8 TNFRSF1A TNFRSF8 TNFSF10 TNFSF11 TNFSF13B TP53 TP63 TP73 TPM3 TRAF3IP2 TRAP1 TREM1 TREX1 TRH TRIB3 TRIM24 TRIM28 TRIM33 TRNAU1AP TRPM8 TRPV4 TSC2 TSC22D1 TSKU TSLP TTC39B TWIST1 TWIST2 TXNIP UBA1 UBE2V1 UQCC3 USF1 USF2 USP1 USP33 UTRN VASP VCAN VCP VEGFA VGLL3 VHL VIPAS39 VLDLR VPS33B VTN VWF WNT1 WNT3A WNT5A WNT5B WT1 XBP1 XDH XPA YAP1 YBX1 YOD1 YWHAB ZAP70 ZBED6 ZBTB16 ZBTB18 ZC3H12A ZEB1 ZFHX3 ZFP36 ZFYVE16 ZIC2 ZMYND10 ZNF100 ZNF106 ZNF202 ZNF254 ZNF366 ZNF429 ZNF43 ZNF431 ZNF528 ZNF665 ZNF708 ZNF85 ZNF91

Column: jci-134-173448-s029.xlsx-FIGURE_3A-FIGURE_3A
Genes (23): CREB1 E2F1 ETV5 FOXO1 HIF1A HOXD3 ID2 ID3 KDM3A KLF6 MEF2D MLXIPL MRTFA MRTFB MYCN SMAD2 SMAD4 TEAD1 TEAD2 TEAD3 TEAD4 TRIM24 YAP1
